Paper: PMC12064869
Source: Rummagene, which extracts columns of genes from supplementary tables. Genes are given as human symbols even where the study used another organism, and not in the table's order.

Column: EJI-55-e202451546-s001.pdf-3-Unnamed_0
Genes (37): CCL11 CCL13 CCL19 CCL2 CCL3 CCL4 CCL7 CCL8 CSF1 CSF2 CSF3 CXCL10 CXCL11 CXCL12 CXCL8 CXCL9 EGF FLT3LG HGF IFNG IL10 IL15 IL17A IL17C IL18 IL27 IL6 IL7 MMP1 MMP12 OLR1 OSM TNF TNFSF10 TNFSF12 TSLP VEGFA
